Gene lists read by software from the paper's tables and supplementary files (Rummagene). Names were converted to human gene symbols, whatever the organism studied; row order is not kept.

Genes (13): EXOC4, MLPH, EDNRB, RAB17, MET, RAB4A, KIT, RAB27A, KIF13A, EXOC7, RAB38, PMEL, MYO5A
Column: Table_1.docx-0-Gene_name
Caption: to the phenotypic switch from proliferative to invasive CM states ( Figure 1 and **Supplementary Table 1**)  Click here for additional data file

Paper: PMC9128548
